Paper: PMC13637058 (part 1 of 2)
Gene lists read by software from the paper's tables and supplementary files (Rummagene). Names were converted to human gene symbols, whatever the organism studied; row order is not kept.

Column: IJC-159-2736-s001.xlsx-Table_S10-Table_S10_Subtype_Template
Genes (1835): UBASH3A, NUDT18, MMP19, CYP4F11, PLA1A, CA10, AQP2, USP53, DOCK8, HLA-DOB, ANO1, SLC34A2, PDGFB, CASP4, TRAT1, MOCOS, HLA-DRB5, DHRS2, ESR1, SLC22A2, PYHIN1, ADAP2, IMPG2, SLC6A12, LRRK1, LRRC32, C1R, ECM2, GABRP, CD163, C6, IGFBP4, SLC15A2, SMCO3, IFITM1, CLCNKB, MYH11, TM4SF4, NLRP3, GLYAT, SLFN11, HPD, INPP5D, CLNK, LILRB1, ZFP92, DPP4, CBLC, EHF, PSMB8, POU2AF1, KCTD12, S100A9, GBP3, PTER, CD200R1, GAB3, SOD2, CDH16, SLC22A11, CLDN8, NIPAL1, CIITA, PLIN1, FOSL2, KCND3, HTR2A, MS4A14, CST7, SELPLG, IYD, OAS2, CHDH, KIFC3, CPA3, KCNN4, ACOX2, FMNL1, PLA2G4A, ADORA3, ERP27, SLC52A3, RASGRF2, CCDC170, TRIP10, ENG, SLC6A13, CYBB, FAM20C, GALNT15, LAX1, CASR, RNF212, CD274, AGR2, APOL3, IKZF1, ENDOD1, RAI2, IRF6, CAV2, PKD1L1, HTATIP2, SPN, LAPTM5, CD28, SLITRK4, CD300LF, DNAH5, MCOLN2, MPEG1, TCF23, HERPUD1, RORC, SLC4A11, ABI3BP, DOCK2, SNX20, DIRAS2, TM6SF1, PLSCR2, AHNAK, TMEM220, RELL1, ACSS3, IRF1, SSC5D, HNMT, KLF9, IQUB, CFI, KIAA1210, RANBP3L, PURA, MILR1, ZFP36L2, CBLN4, DNAJC15, ART4, FLVCR2, OSMR, PSORS1C1, CD300A, PAPPA, TNFAIP3, PLCD4, ADH1C, CPEB3, GPR132, SERPINE1, LRG1, MOXD1, NR4A1, PTGER3, MYL9, SLC17A9, TDRD5, SIGLEC8, TMC8, ARRDC2, CXCL16, ITPR3, DEFB1, NT5E, CTSO, CDKL2, TNFSF12, SPATA13, TTYH1, CD14, SAMD9L, TMBIM1, SLC25A45, PCP4, IGFBP1, CHL1, PPIC, NPR3, FXYD2, SLC37A2, GPR183, NLRC3, CYTH4, CLDN7, SYNPO2, PER3, TMEM150C, SELP, CD38, MUC16, AP1M2, SGPP2, NR3C2, NLRC5, PCGF5, ASPA, OSCAR, ARHGEF26, NUAK2, IL1R1, AZGP1, KLHL6, GNG7, IL1R2, C1orf162, KLRG2, PODXL, FLT3, SCNN1G, GALNT10, LPL, ITGB3, SP140L, PODN, UGT2A3, SH3RF2, SH2D1A, RAB25, B4GALT1, TNFRSF11B, CXCL2, MT1M, MAOA, KRT7, KLRB1, PLCG2, ANKRD22, FMO3, CSMD2, MFSD2A, LRRC2, HNF4A, ADTRP, CD53, FGD2, EGR3, RP1, ARSJ, FOXJ1, APOB, SLC7A7, FHL5, CASP10, AVIL, BCL6, P2RY10, AOC3, CSF1R, LILRB2, RSPH1, TGFB1, CTSZ, IL21R, HSBP1L1, SERTAD1, CLEC5A, TMEM255B, S100A4, SLITRK5, ATP8B4, PIK3CG, C7, HOPX, SELE, LGALS2, SAMD4A, IGFN1, BANK1, AR, ITIH5, CPXM2, PIK3R6, IL16, FBXO6, TMCO4, MT1X, STAP1, BNC2, TNNT2, FMO4, PTGS1, DMD, CCR2, ZHX3, FRMPD2, ATP1B2, RHOB, TMC1, CD1C, SPP1, ADAP1, CLDN23, ITM2A, HBEGF, RAB37, TIPE2, LIPH, RNF207, PIK3C2G, PIGR, PRDM16, HEY2, CTBS, DAPP1, SOCS3, STAB2, RGCC, CDC42EP1, NR4A2, KLF2, APBA1, CD300LG, REG3G, GPR171, TNFRSF14, C11orf21, CREB5, ADH6, HSF4, CNN1, AQP6, SLC16A4, IGSF23, UBA7, CA2, PADI2, PLG, SIRPB2, PTH2R, PGR, MAP7, TRIB1, CD27, CFD, IFI35, IGFBP6, ARAP2, PRKCH, EGFR, CRTAC1, C16orf54, DENND1C, ST8SIA6, ASPG, NFKBIZ, SBSPON, CD69, MBP, AREG, CD44, ADAMTSL3, CCL4, CEBPB, IL33, KCNMB1, IL2RA, CAPN13, RBP5, CD86, SPI1, PTPN22, PLLP, FCRL5, PSD4, MS4A2, SPR, TGFBR3, ACSM3, BTN3A3, DSC1, DPYD, DNASE1L3, F11, DMRTA1, PRAM1, STK17A, TTC34, INMT, CLDN10, CHI3L2, USP2, RNASE6, ZFPM2, HCLS1, NCF2, TCIRG1, SYT12, SWAP70, C5AR2, CCR5, PDE7B, LIMS2, TMEM255A, GIMAP5, CR1, NCMAP, ZC3H12A, PMP22, GCA, FPR3, PKD1L2, TUBA4A, ENAM, SCN4B, PLEKHA7, CD96, AMY2B, TMEM229B, TJP3, BTNL8, RXFP1, EMILIN2, NMI, P2RY12, KRT8, ACADL, STK32B, RAB11FIP5, FHL2, PRODH2, PARP10, IL18, PCDH1, DIRAS3, KCNC4, INHBA, ZFP36, OSTF1, SLC46A3, EPAS1, P2RX7, GADD45B, CD40, EFCAB13, LILRB5, MYO1G, CYP7B1, UNC5CL, CLSTN2, SLAMF1, MYOF, MLXIPL, CIDEB, GPR88, NOSTRIN, DPYS, NEK5, ARHGEF38, PLA2R1, SLC16A5, ELF5, MGLL, ANPEP, VEPH1, C1S, GRB14, MPP7, ENPEP, GPR174, CCL2, CFH, C1orf116, CES4A, CYP4V2, STAB1, FTCDNL1, GUCY1A2, OLFML2A, PDE1A, GPR82, MFAP3L, MYO5B, RAMP1, FCN1, ITGA10, CSTA, IL15RA, CD84, TSHR, PLCL1, CES1, APOL6, EDIL3, KCNH3, GALNT14, SLC6A1, CH25H, TMEM184A, NIPAL2, BTLA, SLC4A9, IL6R, CD209, ABCD2, CDH17, CYS1, ATP1B1, DSC2, BHLHE40, FCGR3A, KCNMA1, PLOD2, CRIP1, LAMP3, ABCG2, BLNK, NPY5R, PAH, STX11, DGKG, PLAU, LYN, CD4, PTPRO, PLA2G4C, AXL, PIK3IP1, HHEX, EDN1, F2RL1, GZMA, GBP1, CUBN, MYO3B, PKHD1L1, HLA-DPB1, SGK2, SYNE1, TAGLN, FOSB, ITGB8, SLC44A4, ZFYVE28, SLC12A3, C1QC, STEAP1, FOLR1, IL7, BIRC3, HLA-DPA1, ZBTB20, MAP3K5, ST14, TMC4, SLC17A1, HERC6, TNFRSF8, KY, PTGFR, TACR1, SLCO4C1, KCNJ3, SERPIND1, DENND3, PALMD, KLF8, LONRF3, GHR, CLEC2B, CACNA1D, COL8A1, GLIS3, DCBLD1, SLFN12, LNX1, SASH3, EPS8L2, CCDC73, TLR3, VCAM1, DDX60, CD8A, FERMT3, SVEP1, CFTR, SH2D1B, MAP3K8, UGT1A6, TLCD2, CASP8, MNDA, ARHGEF16, BTG2, APOL2, NCKAP1L, MUC20, ALB, PTPRE, TMOD1, SEZ6L2, FOSL1, GBA3, COX7A1, HLA-F, F2RL3, ARHGAP30, CRHBP, CMKLR1, CLEC10A, IL10, ITGAM, VWC2, PRELP, FRK, AOC1, ZMAT1, ZBTB16, CD2, ACMSD, PLB1, MYO5C, ADHFE1, PRSS16, EVI2B, SLC16A12, MZB1, TIPE3, MAFK, SLC12A1, MICAL2, AK7, FBXL8, TMEM37, RUNX1, CAPN12, TNFSF13, KLRD1, C4A, CCR4, PDE4DIP, TAPBPL, CEACAM1, SACK1B, APOL1, QPCT, PRDM6, HSH2D, GCGR, CSF2RB, BHMT2, PHF11, RASAL1, OBP2B, ABCC3, CLEC3B, ST6GALNAC2, GRAMD1C, FGF1, GAPT, P4HA3, P2RY13, CXCR6, ARHGAP15, PTK2B, ARHGAP18, NEIL1, ERBB3, SIAE, CXCL9, MMP7, BOK, PDE4A, DPEP2, CDCP1, ANXA3, CYSLTR2, IFIT1, S100A6, ADH1B, CD247, TICAM1, NPHS1, PBLD, TNFSF13B, PPP1R13L, RASSF7, MR1, CTSW, KCNQ1, FRY, GPRIN3, ENPP2, CPEB2, IL34, MTUS1, ICAM1, HAVCR1, CCL14, ITGA2, KMO, HPN, ITGBL1, CD6, OCLN, RERG, C1orf210, HSD17B2, EGR1, KIAA0040, RYR2, TMEM200A, HPS1, FBXO32, GDA, NLRX1, EMCN, SERPINB1, CD33, NECAB1, SPHK1, GGT6, PARVG, GPRC5A, SRGN, SGMS2, NACC2, RAMP3, ANKH, GFI1, CCDC69, ERG, PARM1, CDKL1, IL12RB2, PRDM1, MITF, FGF7, CORIN, NFIX, AKAP6, CARD11, KLRF1, THRB, NTN4, CCDC68, GIPC2, NFATC2, PDLIM2, GPC4, LTB, ACTG2, RARRES2, PARP15, DNAAF1, EPS8L1, PAPLN, GPR160, CPEB4, ISG20, KCNC3, SLC9A9, SLC2A9, MME, LCP1, LIPC, TMEM130, CSRNP1, ADCY7, KCNJ1, SPATA6L, AMN, TYROBP, MEDAG, TRADD, ELL2, CEBPA, JAZF1, GRAP2, CCL21, GMPR, WNT2B, CD5, BICC1, PLAC8, APLNR, OGDHL, TNS1, ROS1, IL1B, ESAM, ACAP1, CD37, PTPRB, CADM3, PTAFR, TLR6, KLHL2, GPNMB, SCNN1B, GCNT4, C1QB, PCDH7, CARD16, FBLN5, CTSS, SLA2, SLC27A2, P2RY14, HFE, TNFRSF10A, ARHGAP31, THBD, TNFRSF1B, ARHGAP29, SYNM, KLF5, ABCB1, SYTL2, PXDC1, CASP1, RET, HNF1B, MMP28, GCLM, IL2RB, TMEM176B, PDE2A, KLF4, TREM1, HAVCR2, MYH14, LRRC19, CRISPLD2, GZMK, RASGEF1B, CRB3, SAMD12, ABI3, NLRP1, VWA5A, ARHGEF6, PRNP, CLCNKA, MMP24, PAQR5, ABCA9, LDLRAP1, SAMSN1, TMPRSS2, SLC17A4, DGKA, NUGGC, ABCA4, TBX2, CX3CL1, ACTR3C, FAT2, RBP4, GADD45A, HYAL1, PLIN4, VWA7, AQP3, TINAGL1, FILIP1L, MRO, SIGLEC9, CCL28, MROH7, AKAP19, ANKRD29, CA12, LCNL1, BCL2L15, CD226, BLVRB, HPGDS, ITGB7, LIX1, IRAK2, MATN2, APCDD1L, ADIRF, SCN9A, RGL3, CSF1, ANKDD1B, HLF, MYO1F, ANXA9, CCL3L1, TMEM156, CD163L1, NUPR1, ENTPD2, TEK, SLC14A1, PPL, TAP1, IL4R, ABCA6, GNA14, LGALS3, SLC41A2, SAMD9, ABCA8, NRGN, ARID5A, VGLL3, NFAM1, IFIH1, PRRG1, BCAM, IDO1, RNF144B, RHOH, LAMP5, TNFSF14, ITGB4, MS4A4A, TFPI, BEST1, ARL4C, KCNAB1, ELF3, SELL, PRICKLE2, FOS, PID1, RNASE1, RGN, IRF5, GIMAP1, CD3D, MVP, GSN, THEMIS2, BATF3, ACSS1, GPR155, GRM8, SYPL2, F5, CTSG, AFAP1L2, CFB, SYNC, PSTPIP1, LMO7, A2M, HLA-B, KCNJ5, FZD6, GALNT3, CEBPD, DCDC2, CBR3, IL33R, PLN, MAN1A1, C11orf96, NFIC, PRF1, THBS1, SLC39A11, ELMO1, WDR72, LIF, FAM107A, LYVE1, KLHDC7A, SGIP1, RIPK3, METRNL, CNGB3, SYNPO, CATSPERB, LY96, PTPRC, PPARGC1A, SERPINB9, LEPR, SPATA18, IL15, LYNX1, FCGR2C, PLEK, GGT5, MCTP1, TAGAP, GOLGA8N, COBL, PPP1R12B, SULT1C2, ADAMTS8, PLSCR4, COL10A1, ILDR1, WAS, HOGA1, UMOD, CORO2B, PLD4, C1QA, EVI2A, HEPACAM, SLPI, DDX60L, NNMT, ZNF831, ALDH8A1, NAIP, MSLN, MAL, PLCH2, FAM180A, LRRK2, SPATS2L, PTGS2, CCDC85A, FOLR2, TFEB, LTBP2, PLA2G2A, MLKL, SYNE3, FAM81A, CAV1, FCRL3, ADRA1A, MAGI2, HSD3B7, COPZ2, PLD1, PSMB9, GSTM5, CPNE8, PARD6B, GIMAP7, RBM11, GIMAP2, RRAD, ERAP2, CARD6, CLEC7A, CCKAR, PXMP4, TMC5, ITGA11, SOD3, CD300E, ACSM2B, LILRA1, TSPAN1, MUC1, SLC16A7, NLRC4, COBLL1, NAPSA, LRP2, ITGAD, S100A8, EHD2, ACCS, TFCP2L1, ALDH3B1, CDH23, PGCKA1, TLR7, CLEC4M, CREBL2, NFATC1, LMCD1, FCGR1A, IRF4, REPS2, WDFY4, AP1S3, SIGLEC1, TESPA1, AIF1, COL4A3, CRTAM, F3, PLEKHH2, SFN, EHBP1L1, THBS2, SUCNR1, TAP2, MEI1, HGD, ADPRH, MEI4, MC1R, NCR1, PARP9, ALDOB, PPP2R2B, CYP4B1, ITGA1, MAOB, SP110, SYTL4, RELN, PDE4B, SLC24A4, IL10RA, TRPS1, SLAMF7, SP140, PTPN7, IFIT2, SSTR2, ST18, SHH, IL7R, ARHGEF37, SLA, CTLA4, KNG1, TMEM140, NEGR1, CBX7, TMEM252, CLEC9A, ITK, AQP1, MACC1, MAMLD1, SCN2A, CLDN2, IFIT3, TRPM2, MYC, SLC22A3, SPNS3, SLC6A20, TMEM47, LILRB3, CD302, SFMBT2, MOB3C, STAT5A, TMEM52B, AMIGO2, ADRA1B, POF1B, CD109, TMEM176A, PTGDS, APBB1IP, ADAM28, KLHDC7B, SERPINF2, STEAP3, LCN2, ZBTB7C, SERPINA1, LDHD, PROSER2, TTC22, TMEM139, NPR1, HSPB8, P2RY1, IL18R1, RHPN2, SAMD3, NPNT, NR1H4, FAM3B, PARP12, HDC, HRH2, HCST, DENND2D, HABP2, KLHL29, PLEK2, SULT1B1, FGL2, PREX1, FIBIN, WFDC1, PLK3, AQP9, SIGLEC6, TMEM106A, A4GALT, PDZK1, CYP2C9, GATA6, LPIN3, UNC93B1, CRYBG3, SLC12A8, PPFIA2, MEFV, TMEM213, SCN7A, UGT2B7, NTRK3, IGF1, ABHD15, LYZ, BTK, CTSH, CDS1, VDR, HLA-DQA1, SFRP4, IGSF6, KIF12, PCOLCE2, LIN7A, NCEH1, LRP1B, F13A1, AHR, ZEB2, ENPP1, TP53INP2, CADM2, SKAP1, HEG1, TNFSF10, RIN3, CPM, KRT17, NID2, MGP, TMEM132E, MYLK, DOK5, AIM2, ITGA3, ATP6V0A4, FUT8, NCAM2, TFEC, RBM47, XAF1, TSPAN32, ABCG1, SIGLEC14, STXBP2, RAP1GAP, CD58, SUSD4, EGF, GNA15, CX3CR1, TLR1, SLC38A11, VSIG4, FABP3, BIN2, TTC39A, ENTPD1, TRPM3, CD3G, FGFR3, CCR1, CSF3R, GIMAP8, PCBP3, LRRC4, DAB2, SPON2, IL4I1, PLCB2, KANK3, GPR34, GLIPR1, RGS1, TDRD10, CGN, CD48, RDH13, PDZK1IP1, LACC1, AQP7, SYTL5, SAMD5, LSP1, SNED1, HLA-C, ABCA10, GSAP, DIO2, LRRN2, RFTN1, LAMC2, FCER1G, CD3E, ARHGDIB, ARHGAP22, ERRFI1, ALDH1A1, HLA-DMA, HLA-DRA, WWC1, SLC19A3, STARD8, RILP, ALS2CL, THEMIS, CYP4F12, UNC13C, S100A14, VSIG2, FCGR2A, FRMD3, NLRP2, CLEC4E, DCSTAMP, WSCD2, SLC45A1, SHE, IGIP, LPCAT2, SLC11A1, CCR7, RGS6, VAV1, CYP3A5, EBI3, SLC4A4, ACSM5, HTRA1, HYDIN, MARCO, DGKI, LILRB4, IL36R, CAPN8, GYG1, ZBP1, SYTL3, ATP10A, POU2F2, FCGR2B, KLF15, IPCEF1, FBP1, NAP1L2, NPHS2, GIMAP6, RASGEF1A, MS4A4E, SACK1H, MMRN1, ITGAL, NKG7, RGS7BP, RCAN1, PRRG4, LRRC25, PPP1R16B, HEPH, ZNF469, CADPS, CP, EMX1, PPARG, DOK2, ZNF671, GATM, PIEZO1, TAPBP, HMCN2, PNPLA7, TMEM125, GATA3, TCEA3, CDH6, DUSP1, OMD, ITGB6, TPSB2, TLR10, UAP1L1, GBP2, S100A2, TEC, RASD1, SGK1, NPL, SLC16A11, CLIC2, AIF1L, IRF8, GDF15, VENTX, DTHD1, NOD2, ANXA1, ELF1, CYB561, GEM, ICOS, TDRD9, LTF, COL11A1, DNAI1, ETV7, SCTR, ITM2B, MT1F, ANXA11, NMRAL1, LAT2, C1orf115, C2, DHX58, SLC31A2, PLXNC1, PLCXD3, BHMT, CCL5, NCF4, BMP5, SULF1, IGFBP7, RHBDF2, ADAMTSL4, IFI44, TACSTD2, SLC4A1, EXOC3L4, TMEM236, DDO, ANKRD33B, ATF3, FAM149A, ACKR2, TXK, SERPINA3, CLIC5, CYTIP, CDH1, CTSK, HRH1, KIRREL2, NABP1, PPP4R4, ACSL5, SLC3A1, MAMDC2, FGR, ZNF154, TMEM71, GAS6, CAPN3, HMGCS2, DMKN, NMUR1, SLCO2B1, CDKN2B, WNT9B, P2RY6, GSTA1, TRAF3IP3, BGN, ALOX5, SCIN, IRAK3, SCN2B, RIC3, MFSD6, SLC13A1, CRYAB, PRSS23, PRR15L, COL27A1, STEAP2, SLAMF6, TGFBR2, ANXA13, CD82, LHX1, STARD13, ATP2A3, ME1, VWA3A, SCN1B, ALDH1L2, CNTN1, DOCK10, ALDH1A3, RHBG, GJB1, CHI3L1, GBP5, RASL11A, LCP2, NOX4, XCR1, FGF9, CYSLTR1, HP, GRID1, MICA, CARD10, MRGPRF, SEMA3C, SPTLC3, FCGBP, C3AR1, EPN3, HLA-E, KCNJ16, MDFIC, HLA-DRB1, CRYL1, ARHGAP26, B3GNT9, LPAR5, LAD1, TMEM154, AOX1, OPTN, TFAP2B, DDC, EPOR, P2RY2, TLR2, SERPING1, KLKB1, RTP4, ANO5, FMO2, NAAA, P2RX1, TIGIT, BST1, CASS4, RNF128, KLHL33, RASGRP4, NFIB, AKR1C3, KRT80, C4B, LY86, ACSM2A, TGM2, STAT3, LAIR1, HCK, GABRE, VTCN1, ESRP2, IL12RB1, CCL3, CLEC12A, C1QTNF1, MS4A7, MX1, PTGDR, CHRD, SERPINB8, SLC4A10, LCK, HSD11B1, CNGA1, CLIC6, MYO15B, JUNB, PLSCR1, SDR42E1, BEND6, GATA2, OSBPL3, ATAD3C, SLAMF8, COL15A1, SSPN, TRIM22, GULP1, PTGIR, SLC9C2, GBP4, VMP1, TBC1D8B, IKZF3, CD180, LLGL2, ALOX5AP, STOM, PDCD1LG2, PSMB10, DSCAML1, PTPRQ, SLC44A3, CHIT1, NRIP2, GJB2, TACC1, CD1E, PTPRT, LRCOL1, SH3TC1, S1PR1, ACTA2, FSTL3, BCL3, COMP, IGFBP3, TM4SF1, MFSD6L, CC2D2B, MAFF, OASL, IL6, DMGDH, SLFN12L, EGR2, ANO3, GLDC, SCML4, GIMAP4, ADAMTS1, XKR4, SIRPA, SLC67A1, MRC1, FCER1A, EOMES, ITIH2, CEACAM21, CYBRD1, DSEL, SLC1A3, CCL18, TAL1, LY75, ZNF385B, NR1D1, CELF2, CCL8, RASAL3, EVA1C, CYP4F3, THSD7A, ATP10D, ZNF208, HGF, KRT19, TLR8, HPGD, ALDH1L1, ARL11, PROS1, SDC4, RNF180, SLC18A2, HR, KIAA0513, CXCL10, AOAH, VNN1, CLDN1, COL4A4, KIAA1755, CCDC158, SH2D3A, IL32, EFEMP1, HLA-DOA, CD244, CALCRL, TRHDE, TNFRSF12A, CLEC14A, EDNRB, TPSAB1, PDE6B, RARRES1, SLCO3A1, ZNF366, RAC2, TMEM144, MS4A6A, TRIM38, SP100, RASGRP1, TNXB, CCDC88B, OLR1, TRIM6, CDC50B, CD52, LILRA2, MYOCD, ADRA2A, ITGB2, RUNX3, STK17B, TNFSF8, ABO, SLC2A5, ARHGAP9, PAPSS2, ARHGAP8, FPR1, RGS11, FRZB, UPP1, NR3C1, CRYGN, SCNN1A, LYSMD2, POU5F1, CLU, IER3, MX2, ITGAX, CD7, PKHD1, SPARCL1, LAMB3, PYGL, HKDC1, STX3, ACSL1, G0S2, CYP1B1, FMO5, RBPMS, ZMYND15, LY9, NCF1, KCNK6, NTNG1, OAS3, APOBR, MEGF11, SPSB1, CD74, SORL1, IL18RAP, FCRL6, RGS18, KITLG, TLR5, AGT, SYNJ1, TRPV2, BHLHE41, GPX3, C3, KLF6, EVPL, ASS1, CD40LG, NPY1R, PIK3R5, DNAH7, SUSD2, MT1E, COQ10B, FRMD1, AJAP1, NMRK1, CCDC159, TYMP, ZC3H12D, KL, GPD1, MAFB, GK, SECTM1, SLC2A2, C16orf89, GZMB, CCL22, ANXA2, RASGRP2, S100A10, SCIMP, PTGER2, CST5, SAT1, MT2A, LOC102723407, HMOX1, TNK1, STON2, FBXL16, HHIP, LAMA3, KCNA3, VNN2, STEAP4, IFI44L, MAN1C1, SIGLEC10, FAM110C, S100A16, CYP4A11, PTPRZ1, BDKRB2, LST1, LCN12, FOXQ1, PROCR, TC2N, CLDN16, BTC, VAT1L, PHYHIPL, GPR65, A1CF, NR4A3, SHANK2, PCED1B, CLEC1A, CDKN2C, UNC13D, ZNF860, PCLO, DRAM1, SMIM5, AVPR1A, PRSS22, FAM20A, KYNU, B4GALNT2, SYDE2, SLC43A2, LRRC31, FZD5, NDRG1, LGALS9, ADRB2, KCNA1, ATP6V0D2, BBOX1, ARRDC5, RAB27B, PCK1, GLI1, RAB17

Column: IJC-159-2736-s001.xlsx-Table_S10-Unnamed_1
Genes (423): SRPX, PAX3, FOXF2, ACTN2, TNMD, SGCZ, CRYM, LBX1, TWIST1, LRRN3, SATB2, CACNA1S, GRID2, SCN4A, POPDC3, LRTM1, GAS2, DDIT4L, PITX1, TMEM119, MYL4, CALB2, ADAMTS19, HTRA3, APOL4, CCDC141, TRDN, MYOM3, TRIM72, LUZP2, AHNAK2, C10orf71, ELN, TGFB2, SOHLH2, EEF1A2, COL5A2, SP5, DKK1, MYPN, FBN2, TENM2, GRIN3A, SPON1, APCDD1, CACNG6, OLFML3, EMILIN1, FABP4, NTN1, UNC45B, MEGF10, CA3, ANKRD1, MEF2C, CD248, LOX, LMOD3, PDGFRA, WIF1, MYBPH, FLNC, BCAT1, EBF1, HOXB13, LRRC15, TBX18, F10, VASH2, TSPAN8, COL3A1, ASB5, ANK1, MYLK3, PCDH18, TBX15, ACKR4, B3GALT1, SCARA5, GADL1, ADAMTS2, COL14A1, OLFML1, RIMS4, TMEM132C, SERPINF1, TSPAN11, MYOM2, FSTL5, NRK, JPH2, ADCYAP1R1, ABLIM3, PRRT4, RYR3, LRRC39, OSR2, CLMP, RAPSN, MYO18B, CHRNA1, SGCG, ACTC1, MYF5, COL21A1, DES, KERA, CKMT2, MYBPC1, MYH3, VIPR2, ATP2A1, WNT9A, STAC3, MYL6B, PPFIA4, MUSK, C1QTNF2, KCNK3, ZNF536, IRX5, PLP1, VIT, DRP2, DMRT2, SEMA6C, CDH15, SPHKAP, LUM, TNNI1, DCX, SNCAIP, TP63, MYOT, POPDC1, VAX2, EDN3, SFRP2, CYP2J2, AMPD1, LRRN4CL, TXLNB, TIMP4, ZNF385D, SLITRK6, KDELR3, NKX3-2, PLAC9, COL1A2, TNNT1, ADAM33, PRRX1, JPH1, TNNT3, KCND2, SIM2, RHOJ, CAV3, MKX, PTHLH, ISLR, MPPED2, EYA4, ST8SIA1, MYOZ1, GRIA4, LRRC17, VSNL1, LRRN1, VSTM4, ZFHX4, TLL1, GREM2, TSPAN18, TECRL, C11orf87, NEFM, LGR5, CHODL, XIRP1, CHRND, ADAM12, HSPB7, PI15, COL1A1, ALPK2, HSPB6, IGFBP5, DPT, MB, ADAMTSL1, CAMK2A, SRD5A2, KLHL41, COL6A6, GREM1, HRC, PRAME, ADIPOQ, NOTUM, HOXD13, KIAA1549L, IL17D, OGN, TNFAIP6, NTS, TWIST2, PGF, COL16A1, NKD1, SLC24A3, SRPX2, TTN, C1orf105, APOBEC2, RYR1, FNDC1, NRN1, EBF3, MLIP, STMN2, LAMA2, SYNPO2L, TBX1, DCN, KRT5, NMRK2, PRR16, SHD, CACNA2D1, NEXN, GAP43, LRRC3B, FST, PCOLCE, ARHGAP36, NNAT, MYOZ2, SEMA3D, FAP, MYBPC2, MMP2, CAPN6, CREB3L1, HSPB3, MYF6, BCHE, AKNAD1, AGBL1, CASQ1, EDNRA, GLT8D2, ARSI, ARPP21, NKD2, SHISA6, MN1, COL5A3, HOXA13, ALX4, LRRTM4, PRKAG3, BEST3, DCLK1, MDFI, NEFL, MYH8, COL9A3, GRIA1, LRRC38, TMEM200B, MYOG, FOXL2, ANGPTL1, PAX9, NRAP, GPSM2, MYH7B, XPNPEP2, PMAIP1, APOD, FMO1, RGMA, SULT1E1, IL17B, STAC, KCNN2, PPP1R3A, CSMD1, COL5A1, PAX7, LDB2, ADAMTS14, ACTA1, LMOD2, KCNE4, TSHZ3, TNNC1, MYH2, MYOD1, HPSE2, IGSF10, MYH6, TMEM182, SOSTDC1, C8orf34, TSPAN7, SCUBE2, FILIP1, RUNX1T1, LDB3, SMPX, SLC30A10, GAD1, EGFL6, XIRP2, FAM171B, TNNI2, CHRNG, EYA2, FRRS1L, PRSS12, SYT4, HECW1, KLHL31, DIO3, TMEFF2, SHOX2, MSC, KLHL40, COL25A1, PDGFRL, SRL, B3GALT2, MYL3, RBMS3, COL19A1, PRKG2, WNT11, MFAP4, PDZRN3, F2RL2, HIF3A, FABP7, DKK2, TRIM63, KCNMB4, ATP1A2, PMEPA1, TRIM55, CASQ2, MYH7, CPE, DLK1, TNNC2, CKM, ASPN, DUSP26, TBX3, GJD2, COX6A2, CACNG1, SGCA, PITX2, IGF2BP3, ATP1B4, CSRP3, JAM2, SRPK3, USP6, FNDC5, SLC26A7, IGDCC4, SALL3, MYLK4, MYOM1, TMEM108, DDR2, SMYD1, RBM24, SGCD, SOX8, VGLL2, PGM5, NAV3, TMEM158, MFAP5, NPTX2, MLLT3, PDLIM3, RXRG, PENK, MAB21L1, PAX1, RORB, HAND2, PRL, SLC24A2, CACNA1G, LGI1, TNN, WNT16, ART3, SLN, PYCR1, MYL2, CXCL14, EIF4EBP1, XG, ASB4, MYL1, NDST4, ADCYAP1, THBS4, SLC8A3, DYNC1I1, FMOD, KANK4, TPM2, IGF2, NEB, MEOX2, E2F8

Column: IJC-159-2736-s001.xlsx-Table_S10-Unnamed_2
Genes (1112): STAR, NCAPG2, CDK2, MCM5, IL19, SNRPA, REM2, CLVS2, DHRS13, ZBTB12, BOP1, TONSL, CBS, RCOR2, GNG3, HOXB4, GREB1, HOXC5, BIRC7, DCC, CTTNBP2, HSD11B2, USH1G, LMX1B, MMS22L, CDC45, IGFBP2, SPATA31C1, CD22, NCAPH, RIMKLA, GAS2L3, ADAMTS20, DBN1, ATAD5, PARPBP, RAB39B, TUBA1B, SLCO6A1, NME1, KLK8, KIF18A, E2F2, E2F7, BEX2, CHST9, PMEL, USH1C, ZNF165, MELK, GATA4, HAP1, HAS2, KCNK9, MEIS1, GPRIN1, NUSAP1, PDZD7, KCNH2, PNMA3, ARHGEF4, CENPI, VRK1, SPTBN2, KIF22, TMEM100, TRIM71, GINS1, VPS72, HRK, EME1, UQCC2, HIC2, MCM6, COL9A1, ACAN, ZNF74, HDAC2, TROAP, MMP23B, TAF5, DHFR, APLN, SLC6A5, OSBPL6, FOXC2, PLAG1, ORC1, NETO2, TEAD2, APC2, GPRIN2, CERS1, DPYSL5, BACH2, LRRC61, NT5DC2, GRM7, ZBBX, C2CD4C, SUSD5, AP3B2, BRINP1, RFC2, SLC25A15, COL26A1, GTF2IRD1, CEL, GINS2, KLHL32, BCL2L12, CCDC177, LRRC20, GPR156, TRIM17, RFC4, BCL7A, ZNF300, DBF4, EFS, MEX3D, TMEM72, HOXB6, MC4R, RIBC2, ITGA8, CAMSAP3, C5orf34, RTN4R, PKMYT1, TCEAL5, TAGLN3, UCK2, ETV1, B3GAT1, MEX3A, PTTG1, NDC80, NDST3, RSPO1, RBP1, KCNG3, CCNA1, TMEFF1, UNC5B, GPR19, MTBP, STRBP, ZNF214, ELAVL2, DSG2, HUNK, CENPM, FGF10, UGT8, CDH10, GTSE1, NECAB2, ESPN, CENPW, C20orf96, GRIK3, RAB3B, WDR76, FANCE, WDR54, FGF17, WASF3, ETV4, TCEAL2, C2orf15, IGF2BP2, SEC14L6, ABAT, SCN5A, ASF1B, MYB, FAM161A, SAPCD2, AURKA, NR2F6, CCNJL, SLCO1A2, MIF, FANCB, IGSF9, SSTR5, RTKN2, SCN11A, ESM1, ZNF385C, CHST1, KIF2C, KNTC1, ZNF775, VSTM2B, ATOH7, CTXN1, SOWAHA, TUBB4A, ALYREF, LINGO1, TERT, RGS7, CKS2, XKR7, MBNL3, P2RX6, DNAH6, BUB1, SLC9A3, NRG3, STAT4, FOXM1, USP49, ERCC6L, GRM4, RAD51, PLEKHB1, HS3ST5, ORC6, GLYATL2, MYCN, ST6GAL1, ADGB, CDH24, TMEM132D, SACK1D, CCDC150, UHRF1, RECQL4, DNAH12, SPATC1L, LRP4, ZNF93, GPHA2, CDC20, RADIL, HEY1, KIF5A, RPL39L, MAP7D2, ZFR2, E2F5, VPS37D, CDHR5, CELF5, FAM78B, HIP1R, NMU, SALL4, HOXB3, CDH7, GPR143, RFC5, PCDH15, GCK, NELL2, LIN9, RDM1, PSMB5, RUMY2, PRTG, NYAP1, BIRC5, IQGAP3, G6PD, JAKMIP2, ECT2, ZNF711, NRTN, POU6F2, LIN28B, ZNF367, ZNF232, STIL, FOXI3, ELAVL4, NUP62CL, SULT4A1, LRTM2, ZNF730, CLDN6, CCDC138, RHPN1, SPAG5, OPRD1, FANCA, HS3ST3A1, EFNA3, HJURP, HOXB5, CRABP2, TUBG1, SNTG2, GNAZ, COL2A1, MAPK12, EMID1, SUV39H2, HOXA7, INCENP, CIB2, KCNN1, CENPE, PKN3, IQCH, MARVELD2, E2F3, CACNB3, CA8, GMNN, FRMD5, PRSS8, TUBB, DCDC1, CA14, CEP41, AUNIP, MPP2, ZNF90, EPCAM, PEG10, SBK1, MGAM, STK32A, SLFN13, DUSP9, EDARADD, CACNG4, UNC5C, RASL10B, SLC5A9, KIF20B, DNAH14, PLAC1, GLB1L3, SALL1, PHF6, GRIN2B, ANKRD18A, GRIK2, KPNA2, TYMS, AFF2, SLC30A3, TTC29, KIF19, CNIH2, REC8, SAMD1, LRRIQ1, MGAT5B, MTFR2, BEND4, KLHDC9, EXO1, SKP2, COCH, DENND5B, PTPRR, DOC2A, CIT, WDR62, APOBEC3B, NIPSNAP1, WFIKKN1, LPAR2, SNRPC, KCNH8, EFNB3, ACRV1, CKAP2, ZBTB39, NUF2, FFAR1, MSH6, GHRL, RNF175, DEPDC1B, SCG5, HOXA9, SIX2, CHEK1, GPRC5C, OR51L1, C22orf15, RIMS1, CDHR2, FOXN4, BUB1B, MPPED1, ARHGEF39, BEX5, MTMR7, FOXD1, DSP, SOWAHB, KCNK2, CLSPN, GFRA1, KCNF1, ALKBH2, FASN, DNAH10, HOXD1, DGKK, SRPK1, BMPER, HOXC8, SYNGR3, LYPD6, PRKCZ, HMGB3, HOXD3, GRIK4, HSPE1, SCUBE1, DLL3, SLCO5A1, PURG, KIF15, ADAMTS7, TMC2, TDRD15, POTEF, ACSBG1, IGSF9B, ARHGAP11A, CCNB1, PAX2, OSR1, ZNF850, GLT1D1, BRIP1, TARBP2, SCUBE3, STXBP5L, GAL3ST3, NAT14, GDF11, KNSTRN, LSM4, SLC5A8, TRIM36, HOXD11, ELOVL2, MEST, KCNIP1, RBPMS2, MAG, TMEM38A, NRXN1, ZNF732, MSH2, BEND3, INPP5J, TMEM200C, MYRF, CDKN3, TTC24, RNF157, CCNE1, LRP8, SBK2, LBX2, TNNI3, TIGD3, CCDC74B, LHFPL1, CHAF1A, FSD1, DPF1, MLLT11, KLHL14, PSRC1, RAD54B, PAICS, MCM2, CLDN9, SKA1, NUP210, CELSR2, MEOX1, FZD3, THOC3, B4GALNT3, DOCK3, CDK5R1, SPSB4, SOX11, TNFRSF19, CDC7, SCML2, CCNA2, TNFRSF13C, DACH1, SYT13, HOXA3, ITGB3BP, CBX2, ZRANB3, PLS1, INPP5F, ADAM11, C4orf46, TMEM151B, FOXL1, IGFBPL1, MMP26, CDCA7, ODC1, PLK1, SEMA3F, LRRTM2, C6orf118, DTYMK, SHISA3, ENC1, SNRPF, GPX7, STRA6, GLB1L2, OTOG, LRRC30, RCC1, UBE2T, TMPO, SPTB, TCEAL7, POLE, PPAT, HPDL, ZNF519, CACNA2D2, NRM, CKS1B, ZCCHC18, LMNB1, NPM3, NUDT16L1, CPNE7, KIFC1, SNRPB, MAP2, INA, CXXC4, WT1, MYO3A, LIG1, CDCA5, HAUS1, MAD2L1, ACVR2B, SPOCK3, ARMC3, FZD2, CDK8, TIAM1, CELSR3, KIAA1549, POC1A, WDHD1, SLC7A11, SHISA2, KCNG1, TMSB15A, NETO1, TMEM190, CCNF, DPYSL4, CLEC18C, HOXB2, AMH, CRB2, SAC3D1, RNFT2, ASPM, TRPM5, SRCIN1, DLGAP5, KDM2B, FAM216A, KIF24, PKDCC, FGF8, MMP16, FGF14, COL13A1, SNRPE, KIF14, KIF4A, GFRA3, CEP55, GOLGA6L10, TEX30, RIPK4, EFNB1, TUBB2B, GLS2, LRRC9, CDCA3, LMNB2, KCNH5, ZNF428, ZNF98, ZNF738, SCD, DUSP4, TFAP4, GINS3, CREB3L4, CCDC77, HOXC4, BAIAP3, EFNA4, GBX2, CCNE2, CLDN4, KCNB2, DNAAF3, FOXO3B, UNCX, CASKIN1, CCDC169, RRM1, CD19, SLC15A1, XRCC3, GJC1, FANCF, TRIM59, SHROOM3, SRSF12, DKKL1, ANKRD34B, CCDC136, PEX5L, ASIC1, STAC2, GTF3C5, ZNF492, LRRC74BNL, SYNE4, SPINK8, TRO, CENPN, NGFR, TRIP13, ID4, DPEP1, HOXC9, ITPRIPL1, NBAS, CITED1, PPM1E, RBM20, ARID3B, C3orf70, SKA3, CADM4, OCIAD2, GRIN2A, CENPL, KIF5C, SP6, DRAXIN, RASSF10, GLP1R, TRABD2B, ENHO, CDK1, CCDC85C, PRIM1, CAMKV, HES6, TGIF2, GJA8, USP43, FAM171A2, GEN1, CDCA7L, DACT2, TSGA10, ROBO2, TMEM178A, HTR1F, TTK, VGF, ZNF695, XRCC2, HOXA10, CCNJ, CCDC167, SHC4, GRIP1, ADD2, YBX2, GPR161, C14orf39, CENPO, LRRN4, LINGO2, BORA, ZNF48, CNTN5, NTRK1, KCNJ11, ITM2C, LRRC4B, MDH1B, TMEM132A, RAC3, POLE2, CHST4, PPFIA3, POLQ, CENPK, NPY, DYDC2, OTUB2, CHMP4C, CLGN, ZIK1, WASF1, EZH2, OXGR1, ASXL3, ZSCAN2, NCAPD2, CBX8, ANKRD13B, CPT1C, GALNT13, CUX2, MYLK2, MYO15A, POLD1, GALNT9, BAIAP2L1, OIP5, CHTF18, SPC25, ZNF620, CDC25A, MCM4, ZNF560, PACRG, MSI1, DNA2, UBXN10, FOXP4, C14orf132, LYPD1, MAEL, CENPH, ILDR2, NKAIN1, ATAD2, GOLGA6L9, SEC14L4, GPC5, ZNF521, SPATA31C2, ABCC8, DPP10, ST8SIA2, ZMAT4, TCF24, PRDX2, EDAR, SLAIN1, ASRGL1, PIF1, DDX11, SYT1, FAM111B, HMGA2, OR51A7, UBE2C, STOX1, MXD3, DPCD, PLEKHG4B, PODXL2, SLC7A3, SHCBP1, TRIM43, PRR11, SH3GL3, BRICD5, CDH2, MDK, MND1, PSD2, GINS4, QPRT, EHMT2, CNTNAP5, AMHR2, SOBP, RGS4, XKR5, ANKEF1, SMC4, JPH4, CYP27C1, HOXA6, C2orf72, SLIT1, SPDL1, CALN1, CHRNA5, BEX1, SAMD14, PARP1, TRIM46, APBA2, RMI2, SLC25A21, GYG2, SALL2, RND2, TEX9, RGS17, SPINT2, FOXD2, TCF3, CENPV, MFAP2, CKAP2L, HMGB2, ART5, EPHB3, CPAP, ADCY2, MGAT3, ZSWIM5, CMTM8, E2F1, FANCG, CD320, ANLN, CNTFR, WRAP53, GALNT8, CENPQ, SYTL1, LZTS1, MCM3, KIAA1958, LAPTM4B, STMN1, KIF11, FBN3, SORCS1, CXXC5, SLC32A1, NKAIN3, SHISA8, MAST1, SHMT2, FEN1, PRSS50, ESCO2, ETV5, TRAIP, NUDT11, ZWINT, FOXD4L1, FBXO43, CACNA1H, CTSV, C21orf58, QSOX2, KCNC1, DPP6, ESPL1, CNTNAP2, CCDC88C, RFC3, FBXO16, MCM8, MKI67, TK1, UNG, C3orf52, ATP8A2, KIF26B, KNDC1, NSUN7, NDRG4, TUBA1A, FAM227A, TEX15, KIF20A, DNAJC5G, AMPH, LRRC10B, TRIM43B, KRT18, CLEC18B, TRPV5, PLEKHA8, FBXO5, DOLPP1, ST6GALNAC5, MAD2L2, NEIL3, CHD7, PHF19, RANBP1, HSF2, RAD54L, ZNF423, PAFAH1B3, LSR, GRIK1, CEP85, ZNF729, MAL2, PLA2G3, MEX3B, RNF182, ST6GALNAC1, TOP2A, NDC1, DDX25, TIMELESS, ZNF726, DSCC1, KSR2, TMCC3, ELOVL6, ACBD7, HSF2BP, HCN4, BRCA2, DNAJC9, GABBR2, HMCN1, AMER2, NEK2, FANCD2, PCSK1N, TPX2, STRIP2, EYA1, RRM2, PSAT1, UCHL1, ONECUT2, FZD7, KCTD19, CDT1, WFDC2, ST6GAL2, REEP2, PAQR4, GCNT2, CCDC175, PLEKHH1, SMC2, PPP1R26, CD1D, PCBP4, MCM7, TGFA, AURKB, PCNA, TACC3, TICRR, KCTD15, C1QTNF4, OR51E1, PRC1, CCDC74A, MARCKSL1, HAUS5, SH2D5, CDCA2, FZD10, SPOCK2, NXPH4, ZBTB8B, DMRT3, GRB7, AFF3, HMMR, CHRNB4, CTCFL, TMTC4, DTL, HOXA5, NCAM1, RAD51AP1, PLCH1, TEKT2, PLK4, PPIL1, FANCI, HOXC11, MCM10, HOXA4, CENPA, CCNB2, GDNF, KBTBD11, KEL, FAT3, RHEBL1, CCDC24, MYBL2, CADM1, HOXB8, IGF2BP1, TMEM97, CENPF, PAX8, SKIDA1, VANGL2, BLM, BRCA1, CHRNA9, IGDCC3, PAPPA2, KLK7, FAAH2, SLC4A8, EMILIN3, SIX1, HOXD10, CLEC18A, PCYT1B, SIX4, CDCA8, B4GALNT4, CHAF1B, YPEL1, GPC2, HOXA1, GSTO2, MAPK15, EFNA2, PBK, KLK6, PSMC3IP, PEG3, BRSK1, DEPDC1, CDC25C, ANO9, SMPDL3B, SAMD15, BTN1A1, HELLS, ZNF648, KIF1A, UBE2S, RACGAP1, BARX1, PDYN, NCAPG, GGH, FADS2, SPC24, CDCA4, BYSL, TMEM169, WNK3, SASS6, CECR2, TLE6, KIF18B, SCN8A, DAPL1, ZNF114, DNAJC22, COL9A2, CEP78, SPINT1, WDR18, CDC6, PRIM2, FAM184B, HOXC6, PNCK, KLHL23, ULBP3, HOXA11, SATL1, DIAPH3, UTS2R, SNRNP25, CCDC33, NR2F1, DNMT3B, RUMY4, PFAS, DACH2, SHISA9, ATG9B, HOXB9, PHF21B, KREMEN2, ECEL1, HOXC10, AADAT, UGT3A1, CCDC34, HOXD4, ANKRD18B
